Paper: PMC9209352
Source: Rummagene, which extracts columns of genes from supplementary tables. Genes are given as human symbols even where the study used another organism, and not in the table's order.

Column: 10147_2022_2167_MOESM2_ESM.xlsx-Table_S3-Unnamed_8
Caption: Supplementary file2 (XLSX 11 KB)
Genes (5): BRAF EGFR NRAS SMAD4 TP53
